Paper: PMC12130184
Gene lists read by software from the paper's tables and supplementary files (Rummagene). Names were converted to human gene symbols, whatever the organism studied; row order is not kept.

Column: 12276_2025_1441_MOESM5_ESM.pdf-0-TF
Genes (174): NFE2L2 ETV4 SOX4 NR1H3 ATF4 PGR ZNF750 CREB1 RFX8 FOXL1 PRRX2 SIX5 GRHL3 HES1 AHR ELF1 PITX1 ZNF189 TWIST1 RUNX2 ZNF274 CREB3L4 HOXA9 HOXB5 NR2F2 ZNF277 MTERF2 KLF9 FLI1 KLF6 GATA2 MKX OVOL1 FOSL2 SRF XBP1 EPAS1 FOXS1 FOS ETS2 NR3C1 TAL1 CEBPD NR2F6 UBP1 BNC1 NR4A1 IRF6 HNF1B MBNL2 ELF5 ZNF436 MXI1 ZNF761 MAFF RUNX1 TFCP2L1 RARG FOXQ1 TCF4 PAX9 TCF12 GLIS2 FOSL1 ESR1 DLX3 CREB3 TP53 ZNF697 BCL11A BHLHE40 AEBP1 EEA1 SNAPC2 TFAP2A SNAI2 HOXA1 JUND TFAP2C MAFB SREBF1 PPARG SPDEF CDX2 SMAD3 HHEX CENPB HMGA2 TRPS1 VDR MYB TBX3 FOXA2 TWIST2 PPARD FOXA1 FOSB SP5 RFX5 NR1H2 HMG20B ZHX1 IRX4 GLMP CEBPB HOXB7 EGR1 GATA3 ATOH8 SOX15 MAFK SP6 ZBTB10 NPAS2 MBD2 MYC ZNF217 PRDM1 SNAI1 HNF4A KLF3 ELF3 TP63 PBX1 MSANTD3 SOX9 NME2 KLF4 PRRX1 ELK3 HOXA3 KLF7 PAX8 RBPJ CREB3L2 GRHL1 JUNB TEAD4 ZNF581 ZBTB7C BPTF TBP NR1D1 EGR2 GTF2B FOXN1 CREB3L1 STAT3 HIF1A ZEB1 HOXC13 MSC GRHL2 NFIC ZNF395 TCF7L2 RELA JUN ZNF410 BARX2 MLX TEAD3 GATA6 FOXC2 EHF TGIF1 FOXD1 ETS1 BMAL2 KLF5 ZNF469 ATF3 OSR1 ELK1

Column: 12276_2025_1441_MOESM5_ESM.pdf-1-NFYB
Genes (173): JDP2 MSGN1 CEBPA MAX MAFG ZEB2 FOXF1 MSX2 ZBTB4 ZKSCAN1 ETV6 HMGN3 ZBED2 PROX1 ZBTB7A TFE3 NFE2 TGIF2 CXXC4 XPA GLIS1 OSR2 IRF1 TCF3 HEYL ZNF598 ATF2 SOX13 NR2F1 STAT5A BCL11B HOXD8 ZNF550 HOXC6 PLSCR1 ZFP62 MEF2A NR5A1 GFI1B ZNF263 ZNF561 RARB TEAD2 ZNF385A IRX3 SKIL KLF12 FOXO1 ZNF883 SOX11 ESRRA IKZF4 NFE2L1 MNX1 IRF3 JAZF1 ERG SMAD9 OVOL2 ZNF721 ZNF33B ZNF322 USF2 KLF10 ZNF524 NCOA3 HOXB1 REST AEBP2 HOXB2 HES4 ARNT ZBED3 BACH1 ZNF462 MAF GLIS3 HSF1 HES2 STAT1 GATA1 HEY1 CDX1 FOXP1 ZBTB5 WT1 ZNF799 EBF1 SOX18 SREBF2 HIF3A DACH1 DLX4 SP1 ADNP KDM5B LHX6 POU5F1 ZNF212 CUX1 TBX18 ZNF608 ZNF384 NR4A2 ZNF415 ZNF704 NANOG MITF LYL1 PA2G4 KCMF1 RELB KLF2 ELK4 TCF21 ZNF823 SOX17 POU2F2 ZNF175 ZNF326 VEZF1 MEIS1 GATA4 MEF2C SOX2 PIN1 MYCN FOXA3 MEIS2 SMAD5 NACC2 ZNF22 YY1 ZSCAN2 SP100 SETBP1 RXRA HOXB6 TEAD1 ZNF468 ZNF177 THAP11 ZNF575 ZBTB33 NFE2L3 TSHZ2 SATB1 KLF1 NR5A2 HMGA1 FOXP2 NFIB ELF4 ZBTB42 ZNF827 ZZZ3 NR0B1 GATAD2A SMAD4 PBX3 MBD4 ZNF428 CREBL2 HOXC11 HOXB8 ZNF552 RORA SPI1 HNF4G EGR3 MEOX2 E2F4 POU3F1

Column: 12276_2025_1441_MOESM5_ESM.pdf-2-NFATC1
Genes (174): ZNF354A HOXB13 ZBTB7B MAZ ZNF860 ISL2 ZSCAN25 ZNF512 ZFP2 ZNF69 BCL6 KLF8 GLI3 ZSCAN26 PRDM4 NR2C1 ZNF205 ZNF275 NR1D2 GLI1 ZNF423 ZNF792 ZNF91 PDX1 EBF2 ZNF394 E2F5 NFIX IRX6 ZNF296 ARID3A ATF1 SOX7 ERF FOXC1 ZBTB22 MESP2 THAP2 ZNF251 GLI2 HMBOX1 USF1 ZNF595 MEOX1 AHDC1 ZBTB1 IRF8 E2F1 BATF3 MYRFL DMRTA2 MECOM ZNF888 ZNF24 ETV1 SPIB NR3C2 HOXD4 IRX5 ASCL2 ELF2 FOXI1 HEY2 ZNF518B HOXB4 ZNF143 ZNF207 DNTTIP1 MYBL2 L3MBTL3 BCL6B MYBL1 PRDM8 FOXE1 BATF ZNF496 IRF9 LCOR DDIT3 ZFP90 HIVEP3 KMT2A CDX4 TEF CREB5 SMAD1 EOMES LHX2 IRX2 POU2F1 ZFHX3 PCGF2 ZNF358 IRX1 NFKB1 SP3 MTF1 TET1 LTF ARID5A FOXP4 BMAL1 ZNF658 RBSN ZNF121 HMG20A MSANTD4 DRAP1 ATOH1 TCF7L1 PLAGL1 SP4 PAX6 NFATC4 E2F7 CENPT ZNF532 TCF7 HOXD13 PREB ZNF117 GTF3A NFIA ZNF837 HES6 IKZF1 PRDM16 NR4A3 RARA ZNF426 DLX5 ZNF57 MTF2 FOXN2 HIC1 BHLHE41 ZNF362 GPBP1 NR1H4 SLC2A4RG ZNF770 ZBED6 KLF11 SP140L ARID5B ZNF331 MBD3 ZBTB9 FOXI3 ZNF25 ZNF280B HOXA2 RBPJL TSHZ3 IRF5 CREB3L3 ZNF430 BHLHE22 THAP8 NFKB2 ZNF600 ZNF587B ZFP57 ZNF652 ZNF613 ATF7 SALL1 ESR2 SALL4 ZSCAN16 HLF STAT6 TERF2 ZNF460

Column: 12276_2025_1441_MOESM5_ESM.pdf-3-THAP12
Genes (171): ZFX SP7 ESRRG RREB1 ZNF442 ZNF165 CTCF ZNF853 HNF1A ZNF664 TSC22D1 ZUP1 RUNX3 OLIG1 ZNF706 DLX1 MSX1 MECP2 ZNF764 HDX CSRNP1 AIRE NFIL3 TRERF1 HOXB9 NFYA ZNF582 HOXC9 PRDM5 ZIK1 POU3F3 ATF5 SCMH1 CREM DLX2 ZNF92 ZNF14 TET3 ZNF700 CENPX THAP10 CIC ZBTB38 ZNF879 ZNF701 PATZ1 ATF6 GABPA ZNF133 FOXK1 ZNF219 SETDB1 SATB2 ZNF443 KLF13 CBX2 THRA ARX NCOA2 TBX6 MYOD1 ZNF438 SP2 PAX2 ZNF181 ASH1L NKRF SOX12 ZSCAN21 RFX6 NEUROG3 FOXM1 E2F6 NFAT5 DEAF1 AHRR FOXO3 NFATC2 MNT ZNF48 HOXB3 FOXB1 NFYC ZNF317 ZNF880 SOX8 TFDP1 POGK MTERF1 TRAFD1 ETV3 ZNF680 TP73 TBX10 ZNF589 ZNF675 SP8 KLF15 IRF2 TCF23 FOXK2 TCF20 CLOCK TBX19 CASZ1 PBX4 MLXIPL STAT4 FOXF2 ZNF334 SOX10 OTX1 MXD4 ZNF311 ZNF266 ZNF830 ZNF32 SALL3 TBPL2 ZBED5 OLIG2 ZFP91 HIVEP2 LHX9 FOXH1 TFAP4 ZNF365 ZNF18 HOXA11 ZNF44 ZBTB35 ZNF23 FEV SHOX2 ZNF184 ZHX3 ZNF83 ZNF34 MYRF SOX21 CTCFL BAZ2B EBF3 TBX5 IRF4 POU3F2 ISX ZNF254 PEG3 ZNF627 SRY DMTF1 SALL2 LBX2 ASCL3 AR HAND1 ZFP28 HIVEP1 IKZF5 CEBPG PAX5 ZNF804A NR1I2 ZNF558 TCF24 ZBTB16 DZIP1 GBX2 PURG GATA5

Column: 12276_2025_1441_MOESM5_ESM.pdf-4-ZNF813
Genes (173): ZFP37 THAP4 GZF1 ZBTB2 ZSCAN4 TBX21 DUX4 ZNF562 ZNF846 ZSCAN1 ZFP1 RFX2 NCOA1 ZNF107 BRF2 TSHZ1 ZNF223 TFAP2B ZNF366 MYPOP THAP5 TBXT SETDB2 PHOX2A CAMTA1 TFEC ZNF146 SOX3 FOXJ1 ZNF649 ZNF511 ZNF775 ETV3L SIX1 FOXJ2 ZNF644 ZBTB20 ZNF404 ZNF264 CHCHD3 TIGD2 ZNF71 ZNF256 YBX1 ZMAT1 TERF1 ZNF614 ZNF75D ZIC2 TET2 HOXD3 NANOGP8 ZNF418 ZNF711 ATMIN HOXA5 CSRNP3 ALX4 STAT5B EGR4 ARNT2 LMX1B HAND2 PHOX2B SIM2 PRDM14 TBX2 ZKSCAN4 HESX1 ALX1 GSX2 ZNF208 CEBPZ SOX6 CSRNP2 ZNF248 TCF15 NR2C2 IRF7 POU2F3 THRB LEF1 ZNF615 ZNF229 ZNF195 ZNF486 ZNF197 ARID2 ZNF35 HBP1 ZC3H8 PURA SCML4 ZIC1 BACH2 ZNF616 ZNF335 ZNF174 ZGLP1 ZNF503 ZNF74 ZNF134 ZNF124 ZIC3 HSF2 ZNF521 ZNF98 HSFY1 DPF1 SIX2 ZXDB AKAP8L HOXD1 KMT2B ZNF536 ZNF816 ZNF737 NEUROD1 ZNF33A SIM1 ZNF114 ZNF699 GLYR1 ZNF639 DMRT2 ZBTB45 ZFP3 MLXIP MEF2B ZNF235 HOXA7 ZBTB12 THAP1 ASCL1 ZNF654 HOXC4 ZBTB37 GTF2IRD2B ETV5 HOXA6 ZNF672 POU5F1B ESRRB ZFP14 THYN1 TFEB ZFP69B DACH2 ZNF580 NRF1 ZNF282 ZNF529 ZBTB21 ONECUT1 ZNF852 ZNF226 ZFP30 ZNF281 ZNF572 PURB ZNF691 HOXC10 ZNF624 ZHX2 LIN54 THAP7 HLX ZNF710 MYOG MESP1 ZNF585A ZSCAN9 STAT2

Column: 12276_2025_1441_MOESM5_ESM.pdf-5-FOXE3
Genes (171): RFX4 DBP ZNF841 GPBP1L1 ZNF514 ZFP69 PKNOX1 ZNF90 FEZF1 SOX1 ZBTB6 ZNF385B HES5 ZFP64 ZNF260 ZNF227 CXXC5 PPARA YBX2 ZNF3 ZNF549 ZNF280A ZNF703 OLIG3 ZNF665 TAL2 ZNF540 ZNF280D ZBTB18 NR1I3 ADNP2 ZNF202 BBX FIZ1 ZNF385D WIZ ZNF2 ZNF576 EMX1 ZNF346 BARX1 KLF16 ZNF483 TBX20 ZNF440 RAX ZNF772 HOXC8 ZNF625 REL ZNF12 ZNF565 HOXC12 ZNF821 ZNF416 CXXC1 ZNF431 ZFP42 ZFP92 AKAP8 DMRTA1 TOPORS CRX ZBED1 ZNF668 DR1 ZNF789 OTX2 ZSCAN29 ZBTB24 ZNF708 TFDP2 ZNF808 ZNF345 ZNF610 OTP FOXD4L5 ZBTB47 KDM2B TIGD6 ZSCAN18 SNAI3 ZNF432 DUXA ZNF420 RLF FOXD2 ZNF417 POU6F2 MBD1 LHX1 MYF5 ZFY PAX1 ZNF451 HINFP ZNF253 ZKSCAN7 ETV2 REPIN1 FOXG1 NEUROD6 SPIC ZNF655 ZFP82 ZNF286A ZNF112 ZNF678 ZNF222 ZNF273 ZNF682 FOXO4 DBX2 ZNF138 ZNF16 HOXC5 ZNF302 ZNF749 ZBTB11 ZNF441 ZSCAN12 ZNF787 ZNF433 GCM1 NR2E1 ZGPAT ZNF350 ZNF620 MEIS3 ZNF845 LCORL HOXD10 ZNF43 HOXA4 ZNF140 ZNF444 ZSCAN31 ZXDA CDC5L ZNF391 POU4F2 LHX8 ZNF354C GSC HOXA13 ZNF579 ZNF586 ZNF10 ZNF669 ZNF777 EBF4 NFXL1 ZNF584 NHLH2 ZNF662 ONECUT2 PBX2 FOXL2 ZNF180 ZNF467 RORC ETV7 MXD1 SON BHLHA15 ZNF594 ST18 ZNF596 MYNN POU6F1 ZNF784

Column: 12276_2025_1441_MOESM5_ESM.pdf-6-TFAP2E
Genes (171): ZNF790 SAFB HOXD9 E2F2 ZNF285 ZNF836 POU4F1 ZNF513 ZBTB14 ZMAT4 ZNF786 ZNF239 ZFHX4 IKZF2 ZKSCAN3 ZNF577 FERD3L ZNF671 ZNF667 ZNF471 GCM2 NPAS4 EVX1 GTF2IRD2 SIX4 FOXI2 ZNF445 SMYD3 SAFB2 ZBTB3 FOXJ3 KDM2A ZNF26 HOXD11 POU4F3 ZNF573 ZNF267 PRDM2 ZNF517 ZNF230 CENPA ZNF30 ZNF284 ZNF300 VAX2 FOXD4L4 THAP6 ZBTB8A ZNF763 ZNF574 NRL ZNF804B FIGLA ZNF557 ZNF878 BNC2 PHF20 ZBTB43 INSM2 ZNF618 SNAPC4 ATOH7 ZNF141 ZNF583 TIGD1 PLAG1 ZNF528 MEF2D ZNF559 ZNF605 ASCL4 ZNF292 NEUROG2 ZNF621 ZNF592 NFX1 SEBOX TIGD4 ZNF606 ZSCAN5C ZNF101 EN2 ZBTB46 HOXA10 ZNF93 ZNF84 L3MBTL1 ISL1 HES7 FOXN3 CEBPE FOXP3 TLX2 CC2D1A ZNF211 ZKSCAN2 PKNOX2 ZNF566 TFCP2 ZNF488 ZNF597 GMEB2 ZNF66 ZNF791 ZNF304 HOXD12 HSF4 ZNF766 REXO4 ZNF396 ZNF160 ZNF257 DMBX1 MIXL1 ZNF684 ZBED4 PAX4 ZNF696 ZNF224 NHLH1 MYCL SCRT2 ZNF337 FOXD3 ZNF670 ZNF571 ZNF564 ZNF747 ZBTB41 EN1 ZNF148 NFATC3 PAX3 ZSCAN10 ZNF136 ZNF714 NEUROD2 RAG1 VAX1 ZSCAN23 ZNF534 ZNF280C ZBTB40 PRDM6 USF3 ARID3C PRDM9 ZNF28 PLAGL2 ZNF768 ZNF318 TCFL5 POU1F1 RFX1 CREBZF ZNF692 L3MBTL4 ZNF547 TBR1 ZNF681 ZNF17 ZNF408 ATF6B DMRT1 SIX6 ZNF746 ZNF77 DRGX ZNF569 NPAS3 ZNF623

Column: 12276_2025_1441_MOESM5_ESM.pdf-7-ZNF135
Genes (174): CCDC17 ZSCAN30 ZKSCAN5 ZNF446 ZBTB32 ZNF526 ZNF555 ARHGAP35 ZNF611 SKI ZNF484 FBXL19 ZNF771 TBX4 ZNF213 ZNF367 ZNF780B ZNF674 TTF1 RAX2 AKNA TBPL1 ZFP41 ZNF607 ZNF570 RFX3 ZNF730 ZNF341 ZNF324 LEUTX JRK LMX1A ZNF705A VSX2 ANHX YY2 PCGF6 MYT1 DOT1L ZNF397 PRR12 MXD3 ZNF648 ZNF551 ZNF316 ZNF713 ZFHX2 ZNF740 ZNF19 SCRT1 FLYWCH1 TBX15 HELT ZNF626 IKZF3 ZNF502 ZNF80 ZNF653 E2F3 FOXB2 RBAK UNCX ZFPM2 ZNF778 ZNF491 ZNF425 RXRG ZBTB39 ZNF560 BHLHE23 ZNF516 ZNF500 ZNF587 ZNF329 FOXR1 ZNF835 ZNF800 PRDM12 HIC2 ZIC5 ZNF525 ZNF718 SP140 POU3F4 TIGD7 BAZ2A BSX CARF NR2E3 PHF21A ZBTB17 ZNF343 MYSM1 LHX5 ZNF215 ZNF548 SP9 SOX14 FOXD4 ZNF773 ZNF407 ZNF510 VENTX NR6A1 ZFPM1 ZNF512B MTERF3 DMRTC2 ZNF449 PROX2 KIN SGSM2 RXRB PTF1A ZBTB44 ZBTB34 GTF2I ZNF319 PITX2 E4F1 ZNF683 NEUROD4 SRCAP ZNF765 ZNF439 LIN28B ZNF250 SP110 ZNF100 ZNF519 ZNF493 GFI1 THAP9 ZNF518A NPAS1 BATF2 MGA ZNF554 BARHL2 DLX6 ZNF333 ZNF709 ZNF398 THAP3 ZNF157 ZNF480 RORB ZNF717 CAMTA2 BHLHA9 POU2AF1 ZIC4 GTF2IRD1 ZBTB8B ZNF780A MYF6 ZNF85 ZNF641 ZNF629 CHAMP1 EMX2 ZNF782 GATAD2B HOMEZ ASCL5 ZNF732 ZNF45 ZNF544 ZNF429 PROP1 ZSCAN5B GMEB1 ZNF382 ANKZF1

Column: 12276_2025_1441_MOESM5_ESM.pdf-8-ZNF688
Genes (173): ZNF546 SOHLH2 ZNF785 ZNF76 ZNF814 KCNIP3 TFAP2D ZNF527 ZNF776 ONECUT3 PRDM13 ZXDC ZNF8 ZNF556 ZNF831 MZF1 ZNF20 TLX3 ZNF609 ZNF470 ZNF474 TIGD5 NEUROG1 ZNF324B ZBTB25 ZNF154 ZNF660 ZNF276 ZNF530 SKOR2 PRDM15 ZNF485 ZNF7 ZNF543 ZNF233 CBLL2 CGGBP1 FOXN4 ZNF232 ZFAT HMX3 SCAND3 ZNF501 ZBTB26 TPRX1 NOBOX ZNF385C VSX1 ZNF347 ZNF490 SNAPC5 KLF17 BARHL1 MYT1L ZNF727 ZNF679 INSM1 ZSCAN5A ZNF132 RFX7 ZNF687 NOTO ZNF695 ZNF234 ZKSCAN8 ZNF628 ZNF541 MTERF4 ZBED11 ZNF487 DMRTB1 ZNF383 ZNF70 ZNF844 NAIF1 KLF14 ZNF850 ZNF567 ZNF568 FEZF2 SPEN ZNF646 ZNF214 ZNF287 ZNF728 DPRX E2F8 ZNF783 ZNF497 SCX RHOXF2 ZNF236 PAX7 TBX22 ZNF461 ZNF563 RHOXF1 CUX2 ZNF735 ZNF875 PRDM10 MSANTD1 JRKL ARID3B DPF3 ZNF169 ZNF805 ZNF726 GSC2 SIX3 PRMT3 TMF1 ZNF75A ZBTB48 POU5F2 ZNF419 FOXO6 HMX1 FOXD4L3 ZNF689 ZNF155 ZSCAN20 FOXD4L1 ZNF79 ZNF865 HSFY2 ZNF221 RBCK1 LIN28A ZSCAN22 ZNF630 ZNF724 ZNF793 MAFA CPEB1 YBX3 HES3 ZNF585B ZNF473 PITX3 GSX1 DMRT3 CENPS ZNF506 ESX1 ZNF736 HMX2 SKOR1 AHCTF1 HSFX1 ZNF354B ZNF599 GBX1 TBX1 DBX1 SOHLH1 SOX5 ZNF454 ZNF578 LHX3 ZNF320 ZNF707 TLX1 ZNF677 ZNF268 ZNF200 DNMT1 LHX4 FOXR2 TIGD3 ZNF37A ZIM3 ZNF414

Column: 12276_2025_1441_MOESM5_ESM.pdf-9-ZNF843
Genes (44): FAM170A SPZ1 PHF1 ZNF716 OVOL3 TERB1 TGIF2LY ZNF705B ZNF676 ARGFX ZNF829 ZBTB49 NANOGNB ZNF81 RHOXF2B ZNF479 ALX3 ZNF774 ZNF142 KAT7 CPXCR1 ZNF225 SOX30 ZNF507 SHOX TGIF2LX ZNF182 ZNF283 FOXD4L6 HSFX2 EVX2 ZNF99 ZIM2 ZNF891 HSF5 ZNF705G TFDP3 ZNF492 ZNF729 ZNF705D ZNF619 LBX1 ZNF41 ZSCAN32
